Paper: PMC9890131
Source: Rummagene, which extracts columns of genes from supplementary tables. Genes are given as human symbols even where the study used another organism, and not in the table's order.

Column: mct-22-0012_supplementary_tables_s1-7_supps1-s7.xlsx-Supplementary_Table_S4-Supplementary_Table_S4_Inhibitory_Activities_of_tinengotinib_on_human_kinases_under_500_nmol_L_concentration
Caption: Supplementary Tables  Click here for additional data file
Genes (31): PDK2, FGFR2, CDK9, FGFR4, PDK1, MAPK10, JAK2, ROCK1, ROCK2, MAPK9, IGF1R, CSF1R, AURKA, LCK, AXL, TAOK2, IRAK4, ALK, FGFR3, JAK1, PIM1, MAPKAPK2, KDR, FLT1, SGK1, SRC, EGFR, CDK1, CDK2, FGFR1, NEK2

Column: 205.nxml--Kinase_1
Caption: in vitro, covering the majority of prototypic kinases (Supplementary Table S4). As shown in **Table 1**  Inhibitory activities of tinengotinib on human kinasesKDRVEGFR3JAK1JAK2CSF1R
Genes (5): JAK1, KDR, FLT4, CSF1R, JAK2
